Paper: PMC13491524
Gene lists read by software from the paper's tables and supplementary files (Rummagene). Names were converted to human gene symbols, whatever the organism studied; row order is not kept.

Column: ADVS-9999-e76924-s001.docx-5-Existing_codon; ADVS-13-e76924-s001.docx-5-Existing_codon
Genes (5): GGCT, GUCY2C, PCYT1A, GGT1, TGM2
